Gene lists read by software from the paper's tables and supplementary files (Rummagene). Names were converted to human gene symbols, whatever the organism studied; row order is not kept.

Genes (134): HMGA1 HSD3B7 B3GAT1 RPS6KA4 SPON2 ECI1 PCGF3 ELF3 ZPBP TANGO2 IQSEC1 UBE2L3 RASGRP2 SERPIND1 PTGDS UBE2S FGFRL1 SYNGR3 AMFR GRIFIN ADAP1 MFAP3L FUT7 FOXN1 ARVCF PANX2 BNIP3 PPP1CA WFIKKN2 ATP13A2 ZNF787 TADA2B F10 RGS20 ARL4C NNAT ZSCAN25 PTPRE SLC6A6 GMEB2 GRTP1 NTN3 AMDHD2 PAPOLB EPN1 ESPNL CHMP2A ORAI2 CNTFR WDR6 GPR37L1 MLXIPL MC1R DNASE1L2 CYB5R3 ARC FES SEH1L HIC2 MED31 TMEM86B TRAF3 DPYSL4 TSPEAR BRD3 TWIST2 F7 HPN PPP1R1B PLCD1 MRPL23 PAFAH1B3 LETM1 DDR1 ADPRHL1 TPPP3 PNPLA2 LLGL2 PTPN7 EHMT1 SOX30 ATG4B OPRL1 SPIB ZBTB46 MIF4GD TPP1 FAM234A DGKD CDH22 TPPP TCF7 ALG12 DBH NAT14 ZFYVE21 TAFA5 CRABP2 CRCP AMZ2 SLC27A5 C8G CPNE6 SOX10 CDK3 CHST12 FSCN2 AGXT COXFA4L2 PTPRCAP LYL1 PAX6 ZFP36L2 RAPGEF1 INPP5E USF2 ARHGDIA TRIP6 SHARPIN COMT SPACA4 EEF1D RXRA FGF11 DGCR2 SSNA1 ACOT8 MAP4K2 RASGEF1A ADGRA1 PLCL2 MIOX TXNRD2 OPLAH
Column: Table_5.XLSX-Table_S5-Unnamed_10
Caption: cattle. In yak, the majority of DMRs (73.9%, 70,023 in 94,794) and DhMRs (87.8%, 12,**5**)  Click here for additional data file

Genes (148): SOX15 TNFRSF1A DDT SYNDIG1L SCAP TSPAN14 PAK4 CALY CDIP1 HPCAL1 RBFOX3 ITGB2 NFIA MYO1C PCGF3 FAM234A BLCAP TBC1D5 RAP1B CSNK1G2 TJAP1 GPR146 COL6A1 YPEL2 ZNF133 EPN2 FGFRL1 NUP62 TSPAN3 RASGEF1A SLC6A9 TMEM88 PI4KA LPP GFER CARD9 ARHGEF16 GPR37L1 SLC19A1 RAP1GAP VASN SPTBN1 HDGFL2 GRK1 LDB3 NEK6 BTD B3GNT9 POR VSIR CAMKK2 PTPN6 ZNF444 TEX29 GPR183 NAP1L4 HHATL RFX2 EPHX1 TSNARE1 TMEM225B PRR19 ST3GAL4 ARSG SLC6A6 IL34 ELF3 TEX2 KLF15 LRRC3B HGFAC PSTPIP1 TFEB DHX34 BRD3 FARS2 DNMT3A AFAP1 FOXN3 PPP1R16A TAB1 CSNK1G3 HMBOX1 NTMT1 GRIFIN DPP6 GNB1L SYNE3 FBXL16 LLGL2 COQ8A KANK2 POMK TMEM200B KLHL29 SCAMP4 SOX30 RALGPS1 PTK2 SMCO4 ADCK5 FAM107B PTH1R ANXA11 LRRC61 BMAL1 GNA11 RXRA BCAS1 SARDH HYAL3 KIAA1549 MARK2 TPST2 ZBTB7A TRAPPC12 LPIN3 GPT UPK2 DYNC1I1 SLC38A3 PC NR4A1 CELF1 CDH15 SORBS1 KRTCAP2 LRRC8A CTTN TP53I11 CHST10 CD82 FBXW5 SMIM5 DRAXIN TMEM184A RAB30 AHSG GATAD2A RAF1 RAB7A CDX1 PPARD INSYN1 ATP2B2 MATN2 CLN8 TNIP1
Column: Table_5.XLSX-Table_S5-Unnamed_11
Caption: cattle. In yak, the majority of DMRs (73.9%, 70,023 in 94,794) and DhMRs (87.8%, 12,**5**)  Click here for additional data file

Genes (1365): ING1 CLIP2 CFAP45 SUMF2 GAS2L1 CNP ELFN1 TCF3 WBP2 SMARCB1 CHGA CRTAC1 MSRA NR4A1 CEP131 DPYSL4 CHERP TBCD AFF1 XPC ENTPD8 FCGRT TAGLN2 AGXT RBM20 DYSF DLEC1 TMEM201 CGN NRDE2 TEX2 VAMP2 CNTFR CSNK1E SACK1G E4F1 PCBP4 DUSP7 EXOC7 COL6A1 LRRN4CL LMOD1 SLC38A12 SGSM3 PBX2 SOX15 ENTPD6 ARID3A ITPRIP BCAN FASTK GALK1 CRB3 SEPTIN5 SPRYD3 RAPGEF1 ZBTB37 MRC2 TCF4 FNDC11 HRAS ZNF395 TP53I11 PTPRU GRHPR CHD2 TMEM63C PHB2 SPIRE2 PAK4 ASMTL TMEM229B SEZ6 CLDN18 MYO10 SLC9D1 SRC ACOT11 ARHGEF2 COL18A1 CPSF1 CORO7 ZNF423 VPS26B CDH23 KLHL21 SYNC PTGIR ST14 SMG9 NRXN1 NDST1 CDK9 ARHGEF19 GABBR1 HS3ST1 SIVA1 HDAC7 ANKZF1 CDC42EP4 VARS2 CCDC157 LOXL1 VWCE GPT EXT2 MAPKAP1 TANGO2 SPATA2L ST3GAL2 IGSF3 SEC61A1 HAGH JPH1 OSBP2 PEX16 ZC3H4 ADRM1 MADD PRKAR1A DOCK6 FAM168A ATG13 GET4 FNBP1 DDX59 MASP2 RPS6KA2 KIF17 CELSR3 ALKBH5 RECQL5 RAB35 AP2S1 UFD1 SLC27A5 DHX34 USP10 SPDEF RBFOX3 ADCYAP1R1 NDST2 TRAPPC9 IRAG1 FAM168B TUBB1 SRGAP2 RPS6KB2 NGF TBC1D10C AGPAT2 IKBKB CEND1 RABEP2 SPTBN1 KRI1 ZER1 GPR179 PPIL2 HDGFL2 KCTD5 TMEM200C CSRNP1 LRRC61 CRB1 SF3A1 ABHD17A NLE1 LARGE1 PSMC5 MYO19 ARID4B ZNF575 EEIG1 CHCHD6 ARHGEF17 GLI2 TUT1 INPP4A NPDC1 SLC66A1 ST3GAL4 UBR4 CMTR1 LRRC24 GFRA2 TADA2B TNRC6B ATP13A2 TMEM175 TOP3A U2AF2 MAPRE2 TFIP11 GRAP2 SLC39A11 TSSK1B TPRA1 CSNK1G2 EFEMP2 DGKQ PSAPL1 SLC4A3 UQCRC1 SLC29A4 SDC3 SH3GLB2 SCN5A ACE NEDD9 TCF25 ZNF592 SREBF1 APLP1 RHBDD3 EPB41L3 MICALL1 MACROD1 TOP3B DGAT1 PTPN1 CELSR2 GRAMD4 EVL RPL3L TNS1 SLC2A6 MAPK8IP1 FOXN3 HIRIP3 PLPP7 ZNF629 RBCK1 LRP10 ALOX5 MGAT4B DENND2B QRFP LENG1 TLN1 TH MAP3K6 CCDC102A POLR3A CLU MYBPC3 PROX1 PCSK7 MAPT SEMA4D GGACT LRFN3 MAP2K2 KLF15 CAD SACK1D MAPK13 TAX1BP3 FRS3 MAP1S JPT2 TRIM3 GNPTG CDH22 YIPF2 CACNA1E ATP6V0D1 ANKRD13D NUP210 TBC1D10B FBXL16 CSPG4 SLC7A1 FADD SIGIRR DHX37 AHSG HECTD3 NHSL1 SELENON TIMP4 ASCC2 SARDH IFT122 SMG6 STK40 GTF2F1 DOCK9 MSI2 MYMK LZTR1 RNPEP TMEM184A SRP68 ZNF335 SIK2 MYO1D SMPD3 PHLDB1 SLC9A3 PEMT MAP4K2 CARD11 RFLNA RANBP3 DGCR2 ADAMTS5 ALG12 CCDC124 PLPPR2 YPEL1 DUSP23 LARGE2 CAVIN3 CRY2 ACO2 MAPK15 DCP1B TENT4A SHB EHBP1L1 SNTA1 DNMT1 GPAT4 NUP62 LTBR DYNC1H1 FUOM MAEA ADGRL1 RFXANK PAQR4 ZNF362 ZNF687 PTPN23 GDF10 WASF3 ABTB1 CISH ZBTB2 CXXC5 PRPF31 PI4KA LRCH4 USP4 KRT83 NSG2 MYH7 AMBRA1 TMEM131L ITGB5 RADIL MBTPS1 SLC6A6 SLC75A1 LLGL1 DUSP14 ZNF628 ARVCF PAXIP1 NOP53 CYSRT1 SLC52A3 RAP1B FBXO32 PTGER1 SYNDIG1L IL34 DICER1 GAK PLEKHG1 FAM120A SLC7A4 NLK GMEB2 NSMCE1 NR1D2 GGA3 PTCH1 HDAC11 PLBD2 PCNX3 CCDC185 ARHGEF16 MZF1 KPTN JAG1 STX1A TAB1 AANAT VSIR KLC3 SPAG4 MEN1 INSYN1 PPARD UNC119B SYNGR3 NEK8 CAMSAP3 CACNA1D ZDHHC3 CSPG5 SCN8A ABCG1 HPDL ZNF746 PIP5K1C SLC25A34 MAPK8IP2 NECAB2 CARHSP1 LPCAT1 AMIGO1 MGRN1 ZNF462 TRMU TBX2 AMPD2 SLC2A1 IFRD2 ATCAY MPRIP GNAO1 SYNGAP1 ZBTB40 PYGM LRP4 MARK2 PKP3 PLXNB2 GTF3C1 NPAS1 ARHGAP35 ESS2 RASSF5 TSSC4 MFAP2 ASL STAT5A CALM3 MIEF2 FOXO3 CLP1 ALPK2 MYL3 HR NTN5 IZUMO4 RPS6KA1 FOXN1 DOK5 CACNB2 ACTN4 PAQR8 DAPK3 NRXN2 SYNRG NFE2L1 GGT5 ATAD3A PTPN7 CILP2 B3GAT3 LRFN4 ALKBH4 LRRC8E RAX2 TGFBRAP1 CARS2 DDT PLPBP CCDC9 BCL2L13 BCL9L CAMKK2 DHCR24 POFUT2 TNIP1 TMCC3 NUDT8 DGCR8 FRY CTNND1 CLASRP WDR20 DVL2 ZBTB49 MST1 DAB2IP CLPTM1L GDF2 NUAK1 DDX31 RHOT2 MAPK8IP3 CCDC8 TTLL12 LENG8 NCOR1 NAPA TMEM145 BMAL1 ADAMTSL2 ARHGEF40 SUFU SYNPO GALNT15 MARVELD3 PKP1 CACNA1G UNC45A REXO1 ZNF366 NUDCD3 TMEM225B ANKRD6 F7 AIP SPG7 CDK11B NTN3 HSPB6 LSR PATZ1 RASA3 ABCB9 CNKSR3 DAGLB CAMK2B SART1 NLGN2 POLR2F OXSM DAG1 ACADS SLC12A5 NDUFS8 FOXJ1 LRPAP1 AMDHD2 NTN1 DDX17 EVI5L VIPR2 DYRK1B INKA1 SMARCAL1 TSPAN15 TMEM86B TNFSF9 TTYH2 NME4 SAMD14 TBC1D1 TMEM8B SNN ASIC3 CCNK FAM110A SEPTIN3 SPSB4 SMARCA4 ATG2A MON1B DDI1 DMAP1 CDX1 TENT5B ADPRS RBM38 RPS9 MOB3C RNF114 BCL2L2 DDX41 CACNB1 LPIN3 SNX19 TNNC2 CFD ZNF296 CARS1 MGLL PFKFB3 NOS3 PODN SIDT2 CCDC116 PRKDC KLHL22 PWWP2B DGKD NCKIPSD TONSL AP5Z1 TMC6 DRC3 TTC38 PITPNM2 FTCD NDRG4 PARD6G SIRAL2 TRIM11 PKLR SH3RF1 PKN1 HSF1 ABCC1 LETM1 BCAR1 AK2 NPC1 POLD1 CHPF2 TMEM88 DBH DNMT3A ZDHHC5 GNAI2 MAML2 GPRC5C SERPIND1 SHANK3 PPP1R37 RXRA MRPS25 CCDC183 SHROOM3 FGD3 TECR GPR137 BOD1L1 ZMYND8 ALX4 NAA60 CDK5R1 TBX6 PTPN14 PFAS ITPK1 IP6K1 ULK1 GTPBP1 IQSEC1 DLGAP3 NSD3 MTCH1 CHD6 COQ8A DHRS11 RUSC2 HCN3 SPTAN1 HIC2 TNK2 EML6 PSD ANKRD9 ERCC2 NFIC MED26 ABHD8 CBX2 PDE11A ITIH5 MCM7 VASN TCEA3 GPR52 PMPCA TRRAP SBNO2 PDLIM7 TMCC2 ZNF821 HMOX2 SIL1 SEMA7A OSBP CCDC88B CNNM2 LAMB3 LTBP2 PLK1 COPE ENTPD2 TRIP10 FARP1 COL27A1 LRRC8A CHRM1 IVD CLCN2 ABL1 HAPLN2 TBL3 SNX9 HID1 NCAPH2 MDGA1 LEMD2 CNTNAP1 EHD1 TAFA5 TM7SF2 VILL MAP3K11 MZT2B SYBU PGS1 ATP6V1C2 GALNT18 RCC2 XYLT2 MUC1 GPR158 N4BP3 RASD2 CALHM2 KLHL29 AHDC1 EHD3 ADCY9 SEMA6A BOK SETD1A CDR2L CENPM CHST6 MARCHF6 SPAG7 CLPTM1 PDLIM2 USP6NL PER1 PIDD1 TRMT9B CARD19 MED25 SLC22A1 GLS2 SRGAP3 EDF1 BOC FAM222A PACC1 CDC42BPG GIGYF1 LAMC1 TRIB3 EXOC2 POMT1 POMK TMEM266 CLDN15 WSCD1 RGS3 KRT4 SLC25A29 MYADM INPP5K HEYL CCDC97 SNX18 TOM1L2 ZNF74 TUB ALDH1L1 CLK3 LDB3 GPS1 USP42 TOLLIP GLIS2 FUT4 ALDH4A1 PTPN6 RUNX3 COL11A2 CDK18 GALNT2 NAIF1 HGFAC SZRD1 AXIN1 TPPP DNM2 PTGDS LMF2 TNPO2 CDK13 FKRP SYT3 DUSP18 PRLH TRABD ADAP1 ZNF445 KLF6 TCIRG1 GFI1B CCAR2 URB1 DPYSL2 NELFA NUDT14 NUMB TMEM161A ZMIZ2 NUAK2 FUT7 UBE2L6 REPIN1 MTMR4 REEP2 ATP6V0C SLC12A9 GRK1 SPEG EMID1 MRPL23 ELL GUCD1 UBAC1 AP2A1 CLDN19 ZHX2 STAT6 SREBF2 MYOM2 UBALD1 STK25 CNNM4 ANP32A ACP5 SLC5A3 CDC34 MALL PRPH LIPE FZD1 SELENOO PALD1 NOSIP SATB1 CDC42EP2 ZNF521 PLCG1 FEN1 NUMA1 GPD1L PTK2 PAQR6 UNC5B TEX29 TMCC1 RABL6 VPS37D PPP1R27 SPON1 EGR1 MRPS2 GFOD2 SCO2 CBX7 GATD3 GAB1 FIZ1 DGKZ CTDSP1 CDH20 ASPG ASB1 UBE2M ZFP36 CARD9 SNX21 INTS1 USP20 PRKACA SGTA CCNF MAST1 RASSF7 MYCBP2 IGFALS FBXW5 INPP5E FASN MIGA2 GRIFIN PDIA2 CSTF1 FGFR2 ARFGAP2 RSPH14 TKFC NFATC1 MAMDC4 GRK2 CLBA1 POLL GSTA4 KAT5 FRMD6 TIE1 SLC9A1 EMILIN2 DTNB PIGT CTBP2 SLC5A10 JPH3 SPATA20 HS6ST1 ERC1 PWWP3A GCC1 TBC1D16 RPS6KL1 MICALL2 ANO1 PSTPIP1 PLD3 TSPAN3 ARHGAP39 ITGB4 GFER KCNJ11 MYH9 NR4A2 FHOD3 FBLN1 DLG5 TPST2 ODF2 WNT5B WDR1 SPECC1L GPR37L1 RASGRP2 EIF3B ZNF205 IGF2R ITGA7 CDH15 BEND3 LFNG ARHGAP1 FZR1 MOB2 IKBKE DPF1 TLR9 GPBAR1 ACTN3 NKPD1 CHST8 MMP15 MYO9B ARNT2 FBXL2 DCAF15 PLEKHM2 PLEKHH3 GTPBP2 NDOR1 IGF1R AP1B1 TSPAN11 EPHB2 PYCR3 LLGL2 FURIN ADIPOR1 TCF20 CYP8B1 RPS19BP1 CACFD1 PCDH1 RIMS3 TNXB TRAF7 MATN2 CAND2 IRF4 CRELD2 SLC67A1 KIRREL3 PER2 ZNF438 CHGB MATCAP1 SMAD3 LIMS1 SH3BP5 KDELR2 LAMB2 ZDHHC4 PRKCE EP400 ELP6 F2 ATP8B1 ZBTB7A MED15 ATP8B2 SERPINB6 SSRP1 TLDC2 ACTN1 ZCCHC14 TUBA3E LARS2 TRAK1 PIK3R4 PTPRE FAM234A CLPB PHRF1 MAD1L1 MAPK4 WDR45B B9D1 NACC1 DUSP26 TSNARE1 VPS18 HKDC1 AKT1 ELF3 ZNF414 SLC25A25 IGLON5 RGS9 COPG1 DCT ZNF48 SMTN ADGRB1 PPFIA1 WDR24 RB1CC1 SMARCA2 TRAF3IP3 PTPRF B3GAT1 WNT6 COL8A2 KLC2 MYADML2 MINK1 RGS19 CCR10 FHL2 CHST1 RNF112 ZC3H12A VAC14 EXOC3L4 SMPD4 STARD3 ZNF574 ARHGEF10L MAN2B1 LUC7L PTBP1 SNX29 ISOC2 TWIST2 GALNT17 ACSS2 MKRN2 MYT1 OGDH ZNF787 TMX3 FARS2 SEC16B EPN1 USH1G CSNK1D GSTO2 PLEKHG3 KLF11 HDHD5 SART3 WFIKKN1 FCSK XRCC3 CHID1 LRRC4B STK24 CTR9 DCPS CTTN TRAPPC10 RTP2 KRT7 CAMK1G FANCA AGK TMEM9 SSBP4 TANC2 MLXIP CLK2 CBX8 SYNE3 JDP2 GATA4 NAT14 PRODH HSD17B1 KCND3 KANK2 CCDC92 GAL3ST3 POR ATG4B ABR SLC41A1 ARHGEF7 CORO1B EHMT1 DNM1 AXIN2 POLR3H MBP PGAP6 TM9SF4 RIN1 LYL1 TJP3 PDGFA SNRPD3 LHB FRMD4B TXNRD2 SHFL AKT2 MMP2 TMEM132A PKM NRBP2 PLXNA2 TFDP1 DEF8 BRD9 CASKIN2 CTSD NUBP2 NCLN NODAL SDHA ZYX FAT1 TMEM129 ADSS1 CHST3 AFAP1 ACOX3 ACR TSPAN18 RBM19 HOMER2 TMEM184B PLCL2 MYH3 TUBGCP2 MOB3B PARD6B BRD3 PGAM5 GGT1 FEM1A PC APOA5 SEMA4C NEURL4 YPEL2 ZMAT5 NFATC4 FADS2 MUL1 GIGYF2 SPSB3 NFIA EEFSEC PTOV1 TRAPPC6A CRAMP1 FLNB SFTPB ZNF777 FSCN2 ZNF524 SLC25A47 LRRC47 PPP1R16A TRIM41 TGFBR2 PRKCA MAPK3 CIRBP HDHD3 NCAM1 MATK RNF31 ASB6 ZNF197 KMT5A UNK NAGPA ACSF3 AIFM3 ALS2CL ATG9A RPN1 NOS2 ATP1A2 HACL2 STIP1 PRR5 SSBP3 VAPB ADCY3 NYNRIN ABCA3 NDUFS6 DNAJA3 PLCD1 ECI1 CAMSAP1 SHROOM1 PINK1 TNC RBM15B TMEM151A MYH10 RSAD1 EPS15L1 EMC10 TRMT61A RNF43 ESPNL SEC23B PHF19 SRMS LUZP1 PCID2 FOXRED2 GNA12 PARVB AARS2 SPATA2 SLC4A2 MVP ABCA7 PLCB3 ADAMTS14 CSK CLCN7 ARSG NUDT16L1 MXD4 BNIP3 SNAP91 ISYNA1 KRT17 BAK1 UBC ZFAND3 DENND1A DHX30 SOX30 SLCO4A1 PPP1R7 SLC25A48 TBC1D17 LZTS2 RASGEF1A AFG3L2 PLCD3 FGF22 WDR37 ACAP3 SRM NFKBIL1 NAA40 THNSL2 CLCN3 IFI6 WDFY4 MRGBP PTH1R MEF2A DAGLA EWSR1 QPRT WRNIP1 QSOX1 PNPLA2 MYO1C STAB1 NR2C2 OSM RAB7A HDAC5 GNB1L PCIF1 TUBGCP3 ASPSCR1 NECTIN1 RALGDS MNT NKD1 ZC3H7B SLC39A13 OPLAH FADS3 PML NOVA2 SON KDM8 ERRFI1 CREBBP TRIM32 TXNDC11 TCAF1 ZNF526 MPP3 HCRTR1 TMEM101 DISP3 BEST4 COX19 CLN8 ASAP1 SEPTIN8 TPCN2 KCTD15 ANKS3 FAT3 DNAJB2 BLCAP SFN PIK3R6 P4HTM DRG2 CTSZ LZTS1 ITGB2 THAP4 GDPD5 ZNF70 ATP2B2 FES PPP1R15A CRTC1 AMZ2 KCNH2 ANKRD13B
Column: Table_5.XLSX-Table_S5-Unnamed_12
Caption: cattle. In yak, the majority of DMRs (73.9%, 70,023 in 94,794) and DhMRs (87.8%, 12,**5**)  Click here for additional data file

Genes (1207): KCNAB2 PHRF1 CYBC1 BTD FOXP4 SLC20A2 TM9SF4 SLC75A1 FAM120B EPHB1 ITM2C EHD1 RBBP4 ZNF462 SPON1 TAFA5 COL18A1 PIP4K2A TBC1D22A ASPSCR1 SMAD7 TBC1D9B ZMAT5 RUVBL1 SLC25A47 LIMD1 NKX3-2 LTBP2 GRK5 CORO1B BMPR1A ARHGEF7 RGS9 CLPTM1L DDX41 FAM222A WIPI2 CAPZB DGCR8 NKD1 UBE2E1 CDH20 ERCC2 SLC5A10 EPAS1 CTBP2 PICK1 PLCD3 INKA1 CLDN15 SLX9 PCBP4 GRAMD4 ABHD2 WDR91 TPCN2 NAP1L4 METRNL PWWP2B SEC61A1 PLEKHH3 FOXN3 VDAC3 MAPK15 CPSF1 NHLRC2 PLEKHG1 LARS2 GNAS POFUT2 PKN1 COL6A1 CIMAP1A TMC6 GATAD2A TMEM184B TBCD DRAXIN CHD6 HDHD5 HOGA1 RNF216 NDOR1 CHST10 TUFT1 PPP2R5C RAP1GAP ACTN4 AMZ2 PGF DIP2B RPL3L JDP2 SETD1A LLGL2 DYSF PANX2 PLCB3 UBE2L6 INPP4A ARIH2 HCRTR1 ACR TTYH2 PIGN GALNT15 GAK LRRC1 PEX10 ACTN1 CFDP1 TBC1D16 PPP1R14C SNAP91 ARID3A PLCG1 GRID2IP SLCO4A1 RGCC RANBP1 GTPBP2 GAN TMEM63C RABL3 COPG2 HIPK2 SIGIRR BMAL1 DNM3 RTTN DNM1 RHBDF1 LMBR1 CCDC88C FES RASSF5 SLC4A2 RNPEP TCF3 HSD17B12 ELMO2 INTS1 TRPC4AP AGXT SMAD3 CDH3 SLC6A18 KAT5 CDC42BPG MAPK1 CD82 ASPG CHCHD4 TCF4 PYGB RCC1L CCDC88B MAP3K6 HECTD3 GTF2IRD1 SLX4IP AP5Z1 LRRN2 STX3 ALDH1L1 CCAR2 NUDT14 NACC2 GNAI2 NUP214 ZNF362 SPAG7 SERGEF DRG2 TAOK2 MAPK13 PAK4 SIVA1 DZANK1 RPS6KA5 AFAP1 TUBB1 NFIC DDX19B ZFYVE21 ITGB2 LRRC8A DHRS11 ERI3 WASF3 CIDEA DPYSL4 WNT7A AKAP8 ISY1 IP6K3 SLC6A6 ARID3B NDUFS6 AP2A2 NTRK3 LYSMD4 PPP1R7 ERGIC1 BOC UBAP2 ADI1 ATG7 KCNK9 SPTBN1 TCF20 GAS2L1 LRP11 PEPD LRRC45 CORO7 DOCK6 FASN DLEC1 PADI1 ZC3H4 PBX1 RAB6B SREBF1 CCDC157 RECQL5 RPTOR E4F1 EXOC3 NUAK2 VGLL4 LETM1 ATP9B BOK VWA1 PACSIN1 CFAP100 RAB30 CACNA1B ANKRD13D RAB37 TEX2 NCAPG2 TPST2 RANBP3 CCNK UNC93A MTMR14 PWWP3A RLBP1 EEIG1 ALPK2 CAMSAP1 ITGA7 ATXN10 MAN2B1 TMEM204 ESPNL WRNIP1 XPC MBTPS1 MTMR7 UBE2F ZNF444 LPIN3 INHBB RNASEH2B PTPN4 ACOT7 TUBGCP3 RIBC2 UBAC1 LDB3 RARA NFIA PCDHA13 SBNO2 ITGB4 SIDT2 MED4 PTPN6 WDR18 SYNGR3 SLCO3A1 B3GNT9 GET4 SACM1L TMEM141 ACE ADCK1 FGFR3 AHCTF1 ANO10 FGF14 CSRP1 AMDHD2 KIF17 RALGDS SAMD4A LEF1 ADARB2 MED27 CAMK2G MACROD1 SHB ARRDC2 PDXK GNAO1 MAP2K2 TBC1D14 LY86 UNC45A HACL2 EFNA2 UPK2 ENTPD8 SYT1 INPP5D ANXA11 OSBP2 TENT4A DEF8 TWIST2 PEX14 MMP16 NODAL NCAM1 TTC38 RBCK1 SHANK3 NECTIN1 NPTN PALD1 PRODH PCGF3 KCTD1 PBXIP1 FARP1 YY1 GGT5 CACNA1G MBD3 UFD1 OOEP SLC38A12 TFIP11 MORC2 HERC2 KANK2 VEGFA GRIK3 SH3GLB2 SULT4A1 MBP LRRK1 GTF3C1 SIRPA NAALADL1 FLNB VAT1L PRKAR1B BCKDHA TMEM200B LAMC1 SMOC1 FCSK CAMKK2 USP20 SF1 HPCAL1 ALDH5A1 SERPINE3 RFX2 NCLN WDR5 ACAD9 ZC3H14 MRPS6 PHACTR1 DAB2IP AKT1 SPOCK1 HS6ST1 MCPH1 DGCR2 RAB40C RAD52 PPARD LEMD2 AGPAT4 KHDRBS3 INPP5E PISD MAPRE2 BAZ1B ST3GAL4 TSNARE1 RBL1 MATN2 EEFSEC AGO2 ADAMTSL2 CORO6 PLXNA2 SCAMP4 OXNAD1 ADAMTS14 YPEL2 POLR3A TP53I11 MTRR PFKL PAXIP1 JAM3 ANKH NECAB3 DOCK8 CAMK2B MPRIP PCDH1 LENG8 VIPR2 PRKACA MAEA METTL21A XKR6 SEL1L NR2C2 ERF ADAMTS15 RNF4 PARVB SPECC1L HK1 TRABD CACNA1D HSF1 TRAF7 FARS2 TMEM9 CADPS MED25 SLC9D1 WDR25 TMEM184A KRI1 SORCS3 SLC35B4 COPG1 ADGRB1 NDRG4 SYNGAP1 PDLIM2 GPD1L COPE CHST13 PTPN23 TBC1D5 AGPAT2 PGAP6 PCIF1 JAG1 RNF32 IGF1R PPIP5K2 CDIP1 RNF207 DAGLB UQCC2 SNRPD3 TTC7A HRAS EDF1 CLBA1 TRAPPC6A TPPP GPAT4 SMOC2 NR4A1 CMTM6 SSBP3 DERL1 MLC1 ADGRA1 CTTN RBFOX3 SEMA4D ALG12 TTLL1 DEDD2 FZR1 VPS37C MYBPC3 GATD3 DXO MRPL23 KMT5B SLC38A3 PARP1 SEPTIN8 ISOC2 AP1M1 PTPRF ADAP1 PPP1R37 CCDC183 MED13L BCL2L13 MICALL1 ABTB1 PTBP1 MGRN1 AFMID NDUFS8 TRAF1 XYLT2 STMN3 TLN1 VSTM2L GAS7 PFKFB3 ELF3 KDM8 FBXO25 PRR5 UBE2J2 PHF19 OTUB2 PIAS4 CDK5R1 SLC35F6 PUF60 ADSS1 RAB11FIP5 ANKRD13B AFAP1L2 IFT43 ENTPD2 DNAJB2 EPHX1 PLPBP RBFOX1 CNNM4 TEX29 TCF25 NTNG2 NPC1 RNF123 OPLAH CEMIP2 FBXW8 MCC BAIAP2 SLC6A9 STAB1 CLASRP IP6K1 AK8 PIP5K1C ARHGAP27 PRKCA DNMT3A ATG4B TCIRG1 PDGFA NOP53 GNAL TMEM8B EWSR1 ERC1 BAG4 MMD PLCB2 BTBD9 TRAF3 DHX34 IGF2R LARP4B NRXN2 PTCH1 SLC7A10 ADGRL1 IVD EHD3 PEX16 OLFML2B STK25 KLHL29 APBA1 OSM KLC1 MXD4 BANP DYNC1H1 HSD11B1L XDH DHCR7 DTYMK SORBS1 RNPS1 ZNF521 TXNRD3 CSK TOM1L2 TNS1 MMD2 ACSL1 WWOX ARHGEF2 MADD LHPP FGFR2 TNFRSF1A IMPA2 PRR19 SYNE2 ITPR1 TOLLIP UBE3C LMF1 SLC27A5 CERCAM RAMP1 XRCC3 TBC1D7 BCAS1 KCNH2 GUK1 MTSS1 NRP2 EMID1 PHB2 HHATL TNIP1 COLQ RSPH14 TECPR2 TRAP1 ACACA PATZ1 AMBRA1 NDUFA3 LRRC3B ZFP36 PPP6R3 SCAMP2 TANGO2 ANO1 LONP1 MYLK2 SLC25A20 SRGAP2 DAZAP1 SUFU ACADSB IP6K2 DNMT1 PTK2 MLST8 CRY2 BAIAP2L2 PC SART1 COMTD1 TUBB2B ALOX5AP TEPSIN ZNF687 BRI3 RAB11FIP2 UPB1 MEIS1 HS1BP3 PHF10 CTSD SLIT3 ARFGEF2 GIGYF1 RCC2 MIB1 ARHGEF10L ISYNA1 EYA2 DOCK9 ULK1 ECI1 RPN1 ARHGEF40 DGKZ NUP62 GGA1 MPL WIPI1 CDK18 SLC38A8 SMARCA4 ADRM1 GPR176 TXNRD2 EVL PARN TRRAP MOCS1 NEK6 KCNQ1 ZNF629 ZNF862 UNC13D NELFA SMARCB1 LAMP1 MAPRE3 SDHA SYNM THAP4 ZNF74 NR1D2 RAC1 PIDD1 QSOX1 ARHGAP39 AXIN1 LLGL1 DGKQ MSI2 KDELR2 TFEB ZFTRAF1 SGSM3 MALL KCTD5 COG1 PLCB4 POR TNRC6B TSPAN14 PCID2 RPS6KB2 BPHL HAPLN2 DIS3L2 LRRFIP1 HID1 TIMP2 NPRL3 POMT2 ITPKA CLCN7 CDH23 UBXN11 CRAMP1 ALDH4A1 SERPINB1 ASIC2 MOB2 AP2A1 HYAL3 GMDS MAPK8IP1 KLF15 PAXX CRELD2 ZNF423 ADPRHL1 PRKN NTN3 DLG5 CELF1 NOSIP IGSF3 GRK2 NPEPL1 DOK3 WDR20 AANAT SCLY SFRP1 GPR137 RANBP10 GRIK4 SYNGR1 BRD3 GGA3 CD81 SURF4 STK10 ATP13A2 PACSIN2 KIAA1549 CELF4 EXOC7 ACSS2 MYO9B PTOV1 TMEM143 PPARA RAB7A CHERP PLCL2 ARHGAP35 COL26A1 ANKS3 MASP2 DTX2 FBXW5 EXT2 PECAM1 NUMA1 SHFL WDR1 PRR5L ADPRS UQCRC1 SLC66A1 LSP1 GALNT2 SLC67A1 AP2S1 ACADVL PLPP7 CTU2 ARVCF CPNE2 CCDC12 CEP131 LMOD1 TRIM44 SPIRE2 RUNX3 RASGEF1C CLPTM1 CLN8 MAF1 MAFK LIMK2 MGLL RHOT2 CYGB EPN2 ZNF787 TONSL ZDHHC5 OSBPL2 HOOK3 CRTC1 RNF220 CELSR2 MAMDC4 HOMER2 ITPR3 GALNS NINJ2 ZBTB7A KIRREL3 MAPK8IP3 TMEM131L SRM BNIP3 UBR4 CSPG5 PRKDC CCDC42 STK24 PGS1 HMCES TSPAN32 SELENON ERG ADCK5 EML6 SYNE3 HDAC11 COL11A2 TMEM43 NUDT16L1 TNIP2 HSD17B1 TJAP1 ZNRF1 NR5A2 BAK1 ACTN3 GPS1 PPFIA1 WDFY2 GNA12 HPN UNC5B ACAD8 HEPHL1 TRAPPC12 TAB1 CRYL1 CARS2 SMARCA2 MYH10 ZMYND8 EPB41L4A MARCHF8 DGKD CARD9 HDAC7 ADAMTS2 VPS37B AXIN2 RAPGEF1 EPN1 FGF18 SZRD1 RHEB ARHGEF16 SEPTIN2 COQ8A IFRD2 ZNF414 AP1B1 IQSEC1 B3GAT1 RAB20 PPP5C CDYL CHID1 F2 NRBP2 DTNB ZNF428 EMC8 SSBP4 ACSF3 INPP5K ECE1 CARD11 ASAP1 SPTAN1 SARDH BRINP1 CDK5RAP2 NUP210 LUC7L ASCC2 PDIA2 PCCA TOM1 RBM19 NTN1 PTPRE ACO2 TRAF4 MAML2 BOD1L1 NEK8 SERP2 NADSYN1 ZNF133 CDK2AP1 RAB35 SLC19A1 THEM6 GALK1 NTMT1 PXK PTH1R RADIL CHMP6 NR2F1 VPS35L TSPAN11 PKNOX1 GORASP2 STK40 FA2H SEPTIN5 GTF3C5 AKT2 MROH1 RGS16 SLC66A2 ALKBH4 RAF1 BIN1 ADK CHST11 GNMT CRYBB3 SH3BP5 SIPA1L2 P4HB RABEP2 GNB1L SLC22A23 RABL6 NHERF2 ESS2 HLF SLC2A1 ELAC2 ITGB5 TTC27 OPCML MAP2K6 AHRR LRRC61 TOR1A SMG6 PLAT RPS6KA2 FUBP3 MAP2K3 CHCHD6 TRAPPC9 D2HGDH SLC6A11 PEMT DOK5 COL27A1 PCBP3 UBE2E2 CDPF1 DEPTOR DCAF7 SLC9A1 GUCD1 CD151 NOP14 EXOC2 LYRM4 HSPB6 MNT IFT54 TOMM40 NALF1 RNF112 FGFRL1 BRD9 MRPS25 FAM107B POLR3H SREBF2 DCAF8 WBP2 LHB SYBU BEGAIN TMEM86B TRAK1 SMTN KLHL22 LSAMP PTPN3 GRIN2C COA8 OSBP PSMC5 NSG1 ITPK1 GRTP1 ARFGAP2 NPDC1 DPP6 PITPNM2 HAGH ARPC1B SMARCAL1 CSNK1G2 B9D1 SUGP1 INTS8 SLC39A11 ZCCHC14 POLD1 ALX3 ATG2A ATP2B2 EHMT1 SACK1G VAC14 ZFAND3 LHX2 MRPS2 GPR107 ATP1B1 MON1B ZC3H7B FGFR1 UBE2V1 FBXL16 NRXN3 DYRK1A ABCC1 SF3A1 PHACTR3 TFDP1 CSGALNACT1 MAP3K9 DNAJA3 CIAO3 IFT122 ADD1 REEP2 RALGPS1 GRIFIN DCPS POMT1 LTBP3 PTPRU IKBKB VAPA SLC37A2 RASA3 DDX19A LPCAT1 SNX8 KLC2 SLC24A2 SAMM50 PDGFD VPS26C KCTD10 LIN7A BCAS4 PDSS1 ARSG JPH3 CCDC9 ELL AMFR ANK3 MED15 PTP4A3 KLHL25 GPR37L1 SLC2A11 ADIPOR2 MICALL2 NSD3 HMOX2 GRK3 VPS13D POMK PTPN7 TBC1D17 CYP26B1 PPA1 SCAP VAMP2 ZZEF1 PDE8A ME3 HMBOX1 CEP43 PTGDS LPP NPHS2 MAPT TNK2 RXRA PKP1 CARS1 BCAR1 NFATC1 LRP8 CPQ BCL2 TRIP10 CSNK1G3 DYNC1I1 CPLX1 SEC24A KLC3 SFXN5 EPS15L1 U2AF2 EZR CDON PACC1 PKP3 ARID5A MPZL1 KCNH3 MAP2K4 CDH15 TGFBR2 PADI2 ATP8A2 EMC10 TEX264 SMCO4 MAD1L1 RASGEF1A TMEM88 RGS19 MKNK2 IL34 SPEG CLK3 MARK2 COMT EXOC4 NUBP2 TULP3 DEGS2 PMPCA SLC2A6 ASIC1 RNF166 PRKG1 SNX29
Column: Table_5.XLSX-Table_S5-Unnamed_13
Caption: cattle. In yak, the majority of DMRs (73.9%, 70,023 in 94,794) and DhMRs (87.8%, 12,**5**)  Click here for additional data file

Genes (202): LSP1 PAQR3 NAA40 MAEA EDF1 PPP1R37 SFN SYNGR3 HEYL EMILIN2 PNPLA2 SLC9A3 MDGA1 CSK IFITM3 FAM234A CELF4 CACFD1 BCL2L13 ASB1 TMEM229B SLC7A10 EIF3B STX3 ZMYND8 CRTC1 TSPAN15 OGDH VPS26B COMT DLG5 DXO SPSB3 JAG1 NUDCD3 IQSEC1 ATG13 VAMP2 INTS1 GNAS MRGBP MACROD1 NRXN2 PINK1 CHD2 SRP68 ZFAND3 TCF20 COX19 ALX4 WDR45B FADD SNN MIGA2 RALGDS RASA3 RAB7A ATP8B2 RAP1GAP ADSS1 RAB35 ADGRB1 MIEF2 MBP BOK KCTD5 GNB1L CACNA1A LYSMD4 SELENOO MGLL SLC25A25 DUSP7 MUL1 OSBP PGS1 RBM38 TMEM184A SLC25A29 ZNF444 TANGO2 LFNG PCID2 FNBP1 ZNF746 DTNB ANKRD13D PLPP7 IKBKE TLDC2 NFIC GAK MRPS25 MFAP2 ULK1 TENT4A CALM3 TCF3 XRCC3 TRMT61A MYMK LEMD2 LRCH4 TWIST2 RNF114 CDC34 PCIF1 PFKFB3 TOLLIP FBXO32 EVL GALNT2 UBALD1 ING1 LMF2 RFXANK RASD2 RABIF TP53I11 RPS6KA2 LENG8 MAPKAP1 MGAT4B CDK5R1 CNTFR EHMT1 TADA2B ARHGEF7 DNAJA3 AGXT FANCA TAX1BP3 TM7SF2 BLCAP MOB2 STK40 LENG1 ACO2 CHRM1 RCC2 NUDT16L1 FADS2 POFUT2 RXRA NDUFS6 TRMU EPS15L1 TXNRD2 MYL3 SLC2A6 VASN FBXL16 LTBR LPCAT1 NR1D2 CARS1 GET4 MOB3B PTGDS ARHGAP35 GLIS2 TMEM9 YIPF2 KLF6 MAPK8IP1 SEMA6A AMPD2 ZNF362 MLXIP SLC67A1 LRFN3 AMBRA1 AGK ALKBH4 NAA60 LRRC4B PLXNA2 CSNK1D LEF1 RAPGEF1 FZR1 TTYH2 DCAF15 LYL1 SMG9 TAFA5 ZHX2 AP1B1 KLHL25 LARS2 IZUMO4 DLEC1 MAPRE2 EMC10 TBCD PRODH CFD SLC12A5 UFD1 PHF19 ATP13A2 SIK2
Column: Table_5.XLSX-Table_S5-Unnamed_14
Caption: cattle. In yak, the majority of DMRs (73.9%, 70,023 in 94,794) and DhMRs (87.8%, 12,**5**)  Click here for additional data file

Paper: PMC8503545 (part 1 of 2)
